Paper: PMC13733374
Source: Rummagene, which extracts columns of genes from supplementary tables. Genes are given as human symbols even where the study used another organism, and not in the table's order.

Column: UEG2-14-e70320-s005.docx-0-Gene
Genes (22): ADIPOQ ADRB3 BAX BCL2 CIDEA COX7A1 CPT1B ELOVL3 FOXC2 IL13 IL4 IL6 LEP NAMPT NRF1 PPARG PRDM16 TBX1 TFAM TMEM26 TNF UCP1
